Paper: PMC3836776 (part 2 of 16)
Source: Rummagene, which extracts columns of genes from supplementary tables. Genes are given as human symbols even where the study used another organism, and not in the table's order.

Column: pone.0079886.s007.xlsx-Upregulated_miRNAs-Unnamed_6
Caption: **Data S7**  List of predicted targets of differentially regulated miRNAs using miRecords and Targetscan software. (XLSX)  Click here for additional data file
Genes (93): ABCC5, ACAN, ACVR2B, AFF4, AIF1L, AK2, AKAP6, AMOT, ANKS1B, APH1A, ATP8B2, BAIAP2, BCL2, BLTP3A, CAMTA1, CASKIN1, CCND1, CCNL2, CDK12, CDK19, CEP350, CHKB, CIB2, CITED4, CLEC4F, CPLX2, CSMD1, DMXL1, DNAJC13, DUSP16, ELF1, ELN, FAM117B, FAM91A1, FGFR3, FLRT1, FOXC1, FRS2, GOLGA1, GRIN1, GRM7, HOXA9, IL1RAPL1, IQSEC2, ISLR2, KIF1C, KLF11, LRP1B, LRP3, MIDEAS, MIER3, NACC1, NEDD4L, NFIX, NRAS, NTRK2, OTUD5, PAK3, PAPOLA, PHAF1, PISD, PPP1CC, PRPF38B, PUM2, RAB21, RHOB, RNF34, RUNX1T1, SEMA4D, SETD1A, SLC1A1, SLC24A3, SOCS4, SOWAHA, SOX12, STAT5B, SYT2, TAF5, TLCD3A, TLK1, TMCC1, TMEM131L, TMEM260, UBE4B, UHRF2, USP12, WWP2, YEATS2, ZBTB5, ZDHHC22, ZIC3, ZIC4, ZMYND11

Column: pone.0079886.s007.xlsx-Upregulated_miRNAs-Unnamed_7
Caption: **Data S7**  List of predicted targets of differentially regulated miRNAs using miRecords and Targetscan software. (XLSX)  Click here for additional data file
Genes (94): ACTA1, AFF1, AK2, AMMECR1L, ANKFY1, ANTXR1, AP1S2, AP3B1, ARC, ARID4B, ATP2B4, AZIN1, BMERB1, BNC2, BTAF1, BTF3, C1QL3, CALD1, CAMTA1, CDC37L1, CDKN1B, CHPF, CLDN12, CLP1, CNBP, CNOT2, COG3, CPEB4, CUL4B, DLG2, ELAVL2, ENSA, EPB41L5, ERC2, ETF1, FAM117B, FAM53B, FHIP2B, FMR1, FUT8, FZD4, GATAD1, GRIN2D, IRF2BPL, KDM6B, MED14, MLLT1, MSX2, MYLIP, NEDD9, NREP, NRXN1, OGA, OLA1, PAG1, PALM2AKAP2, PCDH11Y, PDE4D, PER2, PLCXD2, PRSS22, PTER, PTPN14, QTMAN, RAPGEF5, RASAL2, RECK, RFX4, RMND5A, RNF145, SASH1, SCHIP1, SEC62, SESN1, SH2B3, SHTN1, SLC44A1, SLC4A4, SMARCAD1, SOX2, SPIN1, ST8SIA3, STK40, TIMCC, TMEM131L, VAMP2, VCF1, VGLL2, WIPI2, XPO7, XPR1, ZC3H12B, ZNF490, ZNF583

Column: pone.0079886.s007.xlsx-Upregulated_miRNAs-Unnamed_8
Caption: **Data S7**  List of predicted targets of differentially regulated miRNAs using miRecords and Targetscan software. (XLSX)  Click here for additional data file
Genes (93): ACVR1B, ACVR2B, AGO1, ANK1, ANKRD13A, ANKRD50, ARFIP2, ARID4A, ARPP21, ATP6V1B2, ATP9A, AXIN2, BICD2, BLCAP, BRI3BP, BSDC1, BTG1, CBL, CBX5, CC2D1A, CCN2, CDKN1B, CELF4, CHST2, CNR1, CSGALNACT1, CUX1, DIAPH2, EDF1, ELAVL2, FAM117B, FOXM1, FZD10, GABRB3, GAN, GTPBP1, HMGB1, HOXA3, IDH1, IGF2BP1, ILDR2, INTS15, KBTBD8, KCNH5, LARP1, LRRC8C, LRRTM3, MB21D2, MVB12B, MYCL, MYO10, MYO1D, NACC2, NRGN, ONECUT2, PABIR1, PABPC4, PADI3, PAIP1, PDPR, RECK, RET, RIMBP2, RIMS1, RNF220, RTL6, SBF2, SELENOM, SGPP1, SIRT1, SLC12A5, SLC35D2, SLC36A1, SLC39A5, SOCS3, SP1, SPTBN4, SRR, SRSF2, ST8SIA4, SYS1, TFAP2B, TLNRD1, TMEM50B, TMEM9B, TSHZ3, UBAP2L, UBTD2, UNC13C, USP15, USP48, ZC3H7B, ZIC4

Column: pone.0079886.s007.xlsx-Upregulated_miRNAs-Unnamed_9
Caption: **Data S7**  List of predicted targets of differentially regulated miRNAs using miRecords and Targetscan software. (XLSX)  Click here for additional data file
Genes (85): ABCA1, ACVR1C, ADAMTS6, ADARB2, ANK1, APBB2, BACH2, BCL6, BMPR2, C18orf54, C6orf62, CA13, CALM3, CALN1, CCNJ, CHTF8, CIT, CLP1, CNOT6, CNOT6L, COL12A1, CTBP1, DCX, DIAPH2, DIP2A, DUSP10, EGR3, EPB41L4B, EPHA7, EPHA8, FBXL5, GRIA2, IGF2BP1, ING1, IQCK, KLHL28, KPNA6, LHX4, MAB21L2, MTF1, MYO5A, NBEA, NCAPG, NEDD4L, NKX2-5, NLE1, NSG2, PDE4D, PDGFRA, PEA15, PEG10, PICALM, PITX1, POU3F1, PPP1R9B, QTMAN, RFX4, RGS7BP, RICTOR, RPRD1B, RUNX1T1, SGK1, SIN3B, SLC8B1, SOCS6, SORBS3, SPTLC3, STK35, STRADB, SUN1, TCF12, TGFBR1, THAP2, TLNRD1, TNF, UBAP2L, USB1, USP46, VCPIP1, VPS37D, WAC, WNK3, YWHAZ, ZBTB18, ZFY

Column: pone.0079886.s007.xlsx-Upregulated_miRNAs-Unnamed_10
Caption: **Data S7**  List of predicted targets of differentially regulated miRNAs using miRecords and Targetscan software. (XLSX)  Click here for additional data file
Genes (87): ABCA1, ABCC3, ACVR1C, ADAM17, ADAMTS19, ADAMTS5, ADCY1, AKT2, AKT3, ANK1, ARHGAP1, ARL15, ATRX, BAGE3, BAZ1A, CALB1, CCDC97, CLCN5, CNIH2, CNOT6L, CTDSPL2, DDX1, DHDDS, DIAPH2, DUOX1, DYRK1A, E2F3, ERG, ERLIN1, ESPN, ESR1, FAIM, FAM229B, FAM234A, FAM53C, FNIP2, FRS2, H2AX, HAS3, HCN1, HECTD2, IER5L, IKZF4, IRF2BP2, LIMD2, LNX2, LPP, LRRTM4, MCOLN3, MED14, MMD, MNMIP1, MTPN, MYO1B, NFE2L1, NFIB, NIPA2, NUFIP2, PPARGC1A, PPP1R12A, PPP1R15B, PRKAR2A, RGL1, RSBN1, RUNX1T1, SASH1, SEMA5A, SENP6, SH3GLB2, SHROOM2, SLC12A2, SLC25A32, SLC25A35, SOWAHC, SRSF2, ST3GAL5, THSD4, TSPAN6, TUFT1, UBQLN1, UFL1, USF3, WIPF1, WNT7A, ZBTB18, ZBTB7A, ZNF385A

Column: pone.0079886.s007.xlsx-Upregulated_miRNAs-Unnamed_11
Caption: **Data S7**  List of predicted targets of differentially regulated miRNAs using miRecords and Targetscan software. (XLSX)  Click here for additional data file
Genes (87): ADAMTS8, ADCY6, AGO4, AMMECR1L, ANK1, APOLD1, ARHGAP20, ARHGAP26, ARHGEF7, ARV1, ATG9B, ATL2, BACH2, BAGE4, BMPR2, C1orf21, CELF2, CPXCR1, CSNK1G1, CUX2, CYB561D1, DLC1, EDF1, EEIG2, EIF4E, ELK3, FAM13A, FAM53C, FCHSD2, FEM1C, FRAS1, GABRA3, HCN2, HIF1AN, HLF, INKA2, INPP5A, IQSEC2, ITSN2, JAKMIP2, KDM4C, KITLG, KRAS, MMP16, MYBL1, NAV3, NBEA, NKX2-3, NTNG1, OSBPL11, PCDH11X, PCSK1, PICALM, PITPNM3, PLAG1, PLEKHG4B, PPP2R3A, PRDM5, PRPF38B, PTPRB, RAPGEF6, RBFOX1, RDH10, RHOBTB3, S1PR2, SH3BP4, SLC8A2, SMARCAD1, SNX17, SORCS3, ST18, STK17A, STK4, STMN1, TET3, TMCC1, UBE2L3, UBR5, USP10, USP3, VXN, YWHAG, ZFPM2, ZNF385B, ZNF583, ZNF622, ZZEF1

Column: pone.0079886.s007.xlsx-Upregulated_miRNAs-Unnamed_12
Caption: **Data S7**  List of predicted targets of differentially regulated miRNAs using miRecords and Targetscan software. (XLSX)  Click here for additional data file
Genes (87): ABR, ACVRL1, ADCY9, ADGRL2, ADHFE1, ANK1, ANKEF1, ARFGEF1, ARHGEF17, ARHGEF3, ARL4C, ARMC1, ARRDC3, BAGE5, BAZ2A, BCL2L2, BNC2, BOLA2, BRSK1, CALM3, CAPN15, CBLL1, CCDC136, CCDC34, CCNJ, CCNT2, CD302, COPS7B, CYRIB, DAG1, DCAF7, DERL2, DNAJB2, DSEL, EDN1, EFNB1, EIF5A2, ETS1, FBXO21, G3BP2, GAN, HNRNPC, HOXA11, HSD11B2, IER5L, IGF2BP3, IL1A, KCNJ2, KCNQ5, KDM5B, KDM6B, LATS2, LDAH, LONRF1, LRP8, LUC7L, LURAP1L, MAP3K20, MAP4K3, MARCKS, MSN, OLIG3, PAN2, PIKFYVE, PLAU, PLPP6, PURB, RAVER2, RSAD2, SCRT1, SERBP1, SLC22A8, SLC25A14, SLC38A2, SLMAP, ST7L, SYNPO2, TSC22D3, TUSC2, UBR5, WBP2, YTHDF3, YWHAE, ZBTB18, ZFHX4, ZNF106, ZXDA

Column: pone.0079886.s007.xlsx-Upregulated_miRNAs-Unnamed_13
Caption: **Data S7**  List of predicted targets of differentially regulated miRNAs using miRecords and Targetscan software. (XLSX)  Click here for additional data file
Genes (87): ACVR1C, ADAMTS10, ADIPOR2, ADRB2, AGFG1, AHI1, ARHGEF12, ARID4A, ARNT, ARPP19, ASCC3, ATP2B2, BPTF, BRCA1, C1orf21, C6orf62, CALD1, CAMKV, CDYL, CHSY1, COX11, CSMD2, CUL5, CYB5D1, DMBX1, DPYSL2, DYRK1A, ELOVL5, EPDR1, ERLIN1, ETS1, FLRT3, FOXJ3, FUT9, FXR2, GARRE1, GIGYF1, GLI3, GRM7, HOXD13, ICMT, IGF1R, ITCH, ITPR1, KPNA3, LRIG3, LRRC32, LY75-CD302, MACIR, MCFD2, MDGA1, MEF2D, MREG, MYBBP1A, MYO5A, NELL2, NFIX, NR2C2, OSBPL8, PANK1, PHLDB2, PIPOX, PPP3R1, PRPF38B, RAB10, RAP2A, RGL1, SEMA4F, SEMG1, SGCZ, SH3TC2, SLITRK3, SNURF, SOCS6, SOWAHC, SPRED2, STK38, STK40, SUCO, TAL1, TCERG1, TRPS1, TSHZ3, UBFD1, WDR1, WDR37, YWHAG

Column: pone.0079886.s007.xlsx-Upregulated_miRNAs-Unnamed_14
Caption: **Data S7**  List of predicted targets of differentially regulated miRNAs using miRecords and Targetscan software. (XLSX)  Click here for additional data file
Genes (87): ADRB3, AEBP2, AGO1, AKAP13, APLN, ARFGEF1, ARL4C, ATL2, AXIN2, BAZ1B, BCL11A, BCL9, BTG1, BTG3, C6orf62, CADM3, CBX6, CDC40, CKB, CNKSR3, CUL5, CYP4F22, DLAT, DOCK3, DYNC1I1, EDA, EDNRB, EFNB1, EIF4B, FAR1, FBXO33, FIGN, GDA, GPR85, HOXD4, HS3ST2, KCNH5, KIF21B, KIF23, KLF12, LAPTM4A, LBP, LRCH2, LRRC4, MIER3, MLLT11, MYB, NEUROD1, NFAT5, NIPA1, NLRP8, PAN3, PDK4, PDPK1, PLCXD3, PPARGC1A, PPP2R5C, PRICKLE2, RBM26, RPS6KA6, SGPP1, SHANK3, SKIDA1, SLC25A24, SLC35D2, SLC37A1, SNX18, SOCS4, SOCS5, SPATA7, SPRY4, SZRD1, TIA1, TMCC1, TMEM115, TMEM131L, TMEM245, TNFAIP1, TNFSF12-TNFSF13, TRIP12, VAPB, WDR48, WDTC1, ZBBX, ZMYND11, ZNF12, ZNF653

Column: pone.0079886.s007.xlsx-Upregulated_miRNAs-Unnamed_15
Caption: **Data S7**  List of predicted targets of differentially regulated miRNAs using miRecords and Targetscan software. (XLSX)  Click here for additional data file
Genes (86): AAK1, ABHD2, ACVR1B, AHCTF1, AIF1L, ARHGAP1, ARL8B, ASF1A, B3GAT3, BACH2, BAZ2B, BEST1, CAPN6, CDK6, CEP57, CHD7, CNOT6L, CNR1, CPEB4, CRAMP1, CTCF, CYRIB, DEUP1, DYRK2, EIF3A, ERRFI1, EYA4, FRAS1, FYN, GDAP2, GLCE, HS3ST3B1, HSPA4L, ID4, INTS6, KCTD15, KLHL2, KLHL20, LDAH, LIN28A, LRRTM3, MAP4K3, MARCKS, MAX, MMP19, MRTFA, MTPN, MYLIP, MYO1D, NFASC, NLGN2, PARVA, PDGFRA, PHLDB3, PI4K2A, PITHD1, PLAU, PNRC1, PRKCI, RBFOX1, RBFOX2, RECK, RYBP, SDC1, SENP1, SESTD1, SLC2A1, SLC38A4, SMG6, SP1, SRSF10, TGOLN2, TNFRSF21, TNFSF13, TRIM63, TRMT13, TSPAN12, UHRF2, USP38, USP54, USP6, WIZ, YLPM1, ZBTB46, ZFPM2, ZNF281

Column: pone.0079886.s007.xlsx-Upregulated_miRNAs-Unnamed_16
Caption: **Data S7**  List of predicted targets of differentially regulated miRNAs using miRecords and Targetscan software. (XLSX)  Click here for additional data file
Genes (85): ACSL4, ADGRB1, ADGRF5, AKAP6, ANKRD13B, ARHGAP12, ARHGEF3, ARID2, ARMC1, ATG16L1, ATRN, BACE1, CA10, CD164, CDIN1, CFL2, CHD7, CHN1, CLIP4, CLP1, COL7A1, CRHR1, CRK, CTDSPL2, CYTH3, DCLK1, DHTKD1, DIP2A, E2F6, EDEM1, EMSY, ERO1B, FAM20B, FNDC3A, FUT8, FZD9, GOLGA4, GRAMD2A, HIGD1A, HOXA7, HTT, IPO9, JUNB, KDR, KLF6, KLHL20, LDB3, LSM12, LUC7L3, MAPK8IP1, MTCH2, MTOR, NCOA6, NEUROD4, NOG, OR51E2, PDIK1L, PMP22, PMVK, PRKCD, PTBP2, PTEN, PTPRF, PURB, RAB39B, RAI2, RALA, SATB2, SDC2, SEMA3A, SLC1A3, SLC6A8, SLF2, SNX1, SPICE1, SRSF1, SUCO, TBL1XR1, TMEM263, TNRC6B, TRIM45, UBL3, VSX1, ZNF236, ZNF281

Column: pone.0079886.s007.xlsx-Upregulated_miRNAs-Unnamed_17
Caption: **Data S7**  List of predicted targets of differentially regulated miRNAs using miRecords and Targetscan software. (XLSX)  Click here for additional data file
Genes (85): ABHD4, ADAMTSL1, ADCY1, ADGRA2, AFAP1, ANGPTL2, ARID3B, ARNT, ARPC4, ATL3, BAZ2A, BICDL1, BRWD3, BTG2, CCN2, CELF3, CLDN22, CREB1, CREB3L2, CYB561D1, CYP26B1, DDX19A, DIO2, DNAJB12, EHMT1, ELL2, ERI3, FAM216B, FKBP9, FMNL3, FOXJ2, GRIN3A, HIPK1, HMGA2, HMGXB4, HS2ST1, HTR2C, INSM1, KMT5A, KRAS, LIX1, LMX1B, MAPKBP1, MCHR1, MED26, MEF2D, MIER2, MMD, MTHFR, NAA15, NOL4, NRAS, NRBF2, PAPOLA, PCDH10, PLPPR4, PPFIA3, PRKACB, RAP2C, REPS1, SAMD12, SDC2, SLC25A13, SLC26A2, SLC40A1, SLC5A3, SLC8B1, SOX5, STK40, TENM2, TLE4, TMEM184B, TNRC6A, TOX4, TRPC5, TRPS1, USP9X, VSX1, VXN, WDR77, WNT1, YTHDF3, YWHAG, ZBTB43, ZDHHC9

Column: pone.0079886.s007.xlsx-Upregulated_miRNAs-Unnamed_18
Caption: **Data S7**  List of predicted targets of differentially regulated miRNAs using miRecords and Targetscan software. (XLSX)  Click here for additional data file
Genes (80): ANKFY1, AQP4, ASCL1, ASH1L, ASIC1, ATP1A2, ATXN2L, AXIN2, BCL11A, BNC2, BRPF1, BRPF3, C6orf120, CBL, CCNT2, CD276, CEP57, CHST6, CREBZF, CYFIP2, DAG1, DCLK1, DCUN1D4, DDX50, DIAPH1, DMRT3, DNMT3A, EXOC5, G3BP2, HOXB5, HOXC6, HRG, ITSN1, KLF15, LAMC2, LGR4, LRIG3, MBNL1, MED13, MEF2D, MFAP3L, MKLN1, MMP16, MORF4L2, MTSS1, MYCL, NCOR2, NR4A3, NRGN, NRSN2, OLA1, PABPC1L2A, PAPOLG, PCDH8, PDE4D, PDPR, PRKACB, PRKCA, RANBP10, RBFOX1, RBM24, RNF11, RNF138, SEMA4G, SEMA6D, SENP1, SERPINB13, SIN3A, SLC20A1, SOX5, SPARCL1, TBX5, TOMM40L, VAMP2, YLPM1, ZBTB10, ZC3H6, ZFHX4, ZNF148, ZNF608

Column: pone.0079886.s007.xlsx-Upregulated_miRNAs-Unnamed_19
Caption: **Data S7**  List of predicted targets of differentially regulated miRNAs using miRecords and Targetscan software. (XLSX)  Click here for additional data file
Genes (84): ABHD13, AFF2, ANKRD50, AP2A1, ATP10A, ATP2B2, ATP2C1, AXIN2, BAHD1, BDNF, BSN, CASZ1, CCNJ, CELF2, CELSR3, CHSY3, CNOT6, CPEB2, CREBRF, DAG1, DENND11, DHX40, DNMT1, DUSP16, ELAPOR1, ELMOD1, FMR1, FOXP1, FXR2, FZD5, GIGYF1, HPCAL4, ILK, IRF2, KAT2B, KCMF1, KCNJ2, KIF16B, KMT2C, KMT5A, LAPTM4A, LGR4, LRBA, LTN1, LUZP1, MAPRE1, MATCAP1, MEF2C, MEGF11, MIER1, MLC1, MYH10, NFE2L1, NPTXR, NRP1, NUP210, PDS5A, PJA2, PLAGL2, PLEKHG6, QTMAN, RELN, RMND5A, SCAF8, SH3TC2, SLC25A24, SND1, SOWAHA, STK17A, TET1, TET2, TGFB1, TIMP3, TNFRSF21, TNRC6A, TOP1, TRAF7, TRAM1, TRIM3, UBR5, VSX1, ZBTB21, ZMAT4, ZNF629

Column: pone.0079886.s007.xlsx-Upregulated_miRNAs-Unnamed_20
Caption: **Data S7**  List of predicted targets of differentially regulated miRNAs using miRecords and Targetscan software. (XLSX)  Click here for additional data file
Genes (80): ABCC5, ACVR2A, ACVR2B, ADCY9, AKIP1, AP1S1, AP2A1, AP3S2, ARHGEF12, ARID1A, ARID5B, ARSJ, ASCC3, BACE1, BAHD1, BAZ2B, BCL2L11, BDNF, BSN, C3orf70, CCDC149, CDC25A, CDK5R1, CEP57, CHST2, CLEC2D, CSNK1D, DEPDC1, DMTF1, DNAJB5, E2F3, EED, EHF, ELN, FOXJ3, FXR2, FZD5, KLF7, KLHL20, LATS2, LOXL3, MACIR, MAGIX, MAPK8IP3, MYBL1, NAA15, NDFIP1, NEK6, NUAK1, NUFIP2, ONECUT2, PAFAH1B1, PALM2AKAP2, PDE6D, PGBD5, PPP1R9B, RAP2C, RMI1, SAFB, SAR1A, SKI, SLC43A2, SLC6A6, SLF2, SNN, SPAST, STX16, SYNJ1, TNNI1, UBE2A, UBE2V2, UBL3, USP31, WBP2, ZBTB18, ZBTB3, ZCCHC14, ZFHX3, ZIC1, ZNF462

Column: pone.0079886.s007.xlsx-Upregulated_miRNAs-Unnamed_21
Caption: **Data S7**  List of predicted targets of differentially regulated miRNAs using miRecords and Targetscan software. (XLSX)  Click here for additional data file
Genes (85): ABCB7, ABCC4, ADAMTS1, ANKRD17, AP2M1, APBB3, ARHGEF12, ASXL2, ATP11C, ATP6V0A2, ATP6V0C, BACH2, BDNF, BHLHE41, BIN3, BRPF3, CAMK2N1, CHD3, CLIP3, CPEB3, CSMD1, DMTF1, ECM1, EGR3, EN2, ESRRA, GABARAP, GIT2, GPRASP3, GRIK2, HNRNPA1, HNRNPM, HOXB6, KANSL2, KIF21B, KIF3A, KLF3, LAPTM4A, LPGAT1, LRIG3, LYPD3, MAB21L2, MAN1C1, MEF2C, METTL9, MIER3, MYO10, MYRF, NCAM1, NEO1, NFAT5, NFIX, NIPBL, OLIG3, PPP3R1, PTEN, RASL11B, RASSF1, SASH1, SCARF2, SCOC, SH3RF1, SHANK2, SLC16A14, SLC7A11, SLITRK3, SNN, SNRK, SOBP, SOCS6, SON, SUCO, SVOP, TAF12, TMC5, TNPO1, TPGS2, TREML2, UBN1, VASP, VGLL4, VPS39, ZBTB40, ZNF326, ZNF583

Column: pone.0079886.s007.xlsx-Upregulated_miRNAs-Unnamed_22
Caption: **Data S7**  List of predicted targets of differentially regulated miRNAs using miRecords and Targetscan software. (XLSX)  Click here for additional data file
Genes (82): ABCB7, ADAMTS3, ADGRB1, AFF4, AGO2, AMOTL2, ANKRD50, APPBP2, ARGLU1, ARID1B, ARNT, ARRDC3, ASF1A, ATL3, BAHD1, BARX1, BLMH, BMPR2, BSN, CACNB2, CALM1, CC2D1B, CDV3, CHD7, CNNM4, CNOT6, CPEB4, DENND6A, DERL1, DPYSL2, ELF2, ESRP2, ETV5, FGF11, GDI1, GLRB, HAND2, HAPLN4, KCNAB1, KMT5A, KMT5B, LEF1, LEMD3, MAP3K12, MAPRE1, MASP1, MEGF6, MFHAS1, MMP16, MTSS1, NAA15, NCK1, NTRK2, OSR1, PARP11, PHB1, PHOX2A, PRICKLE2, RAI1, RAPGEF4, RASL10B, RBM24, RSPO2, SAR1A, SH2D1A, SLC40A1, SLC7A11, SMARCAD1, SNX22, SNX33, SPRYD3, SRPK2, TAPT1, TLCD5, TMEM183A, TMEM201, TOX, UHRF2, ULBP1, URM1, WDFY3, ZBTB10

Column: pone.0079886.s007.xlsx-Upregulated_miRNAs-Unnamed_23
Caption: **Data S7**  List of predicted targets of differentially regulated miRNAs using miRecords and Targetscan software. (XLSX)  Click here for additional data file
Genes (84): ACTG1, ADAMTS3, ADGRG1, AGPAT4, AMPH, ANGPTL6, AQP11, ARHGAP20, ARHGEF11, ARL3, ARMH3, ARRDC3, B4GALT1, BAZ2A, BCAR1, BNC2, BSDC1, CALN1, CCNJ, CDK17, CHST1, CNOT4, CSNK1G2, CUX1, DCAF17, DCP2, DDX19A, ELAVL1, EN2, EPB41L1, EPS15, FERMT2, FILIP1, FOXF2, GRIK5, HSPA4L, ILRUN, ISX, ITGAV, JADE2, KAT6A, KIT, KLF4, LRRN1, MAN1C1, MARCKS, MLX, NBEA, NCOA2, NEK11, NFYA, NPAP1, NUFIP2, OGFOD1, PAK3, PBX3, PDE7B, PGRMC2, PHC2, PIP4P1, PNRC1, POLR3G, PPP2R5E, RAB10, RAB1B, RAB3A, RANBP10, RNF11, SCAF11, SENP1, SETD5, SH3TC2, SLC4A7, SLF2, SMAD2, SOX6, TAB3, TEAD3, TET1, TMEM161B, TOMM22, WDFY3, YBX2, ZNF365

Column: pone.0079886.s007.xlsx-Upregulated_miRNAs-Unnamed_24
Caption: **Data S7**  List of predicted targets of differentially regulated miRNAs using miRecords and Targetscan software. (XLSX)  Click here for additional data file
Genes (82): ABCB7, ADAMTS17, AKAP6, ANK1, ARHGAP20, ARHGAP21, ARHGEF15, ARSJ, ATN1, ATXN1, BCL11A, BDNF, BIN1, BRINP3, BTBD10, BTG2, C5orf24, CACNA1C, CADM2, CAMSAP2, CD24, CDC25A, CMPK1, CNN2, COL12A1, CUEDC2, CXCR5, CYBB, DHDDS, E2F8, EPHA3, ESRRG, FBXO21, FGF7, FNDC3B, GAS7, GLP1R, GPR158, GRHL2, GRIA3, HAP1, IL1RAPL1, IMP3, KDELR1, KLHL3, MASP1, MED12L, MEF2C, MKLN1, NETO2, NEUROD2, NPTX1, NRAS, NSG1, OSER1, PCDHA1, PIK3R3, PITPNA, PNRC1, PPP1R12A, PPP2CA, PPP2R3A, PPP6R2, RAB1B, RSF1, SAP30BP, SCN3A, SLC12A5, SLC4A7, SMAD4, SOCS4, SOX12, SOX6, SP8, SPIRE1, STX12, STYX, SUCO, TNRC6A, WNT1, YES1, YY1

Column: pone.0079886.s007.xlsx-Upregulated_miRNAs-Unnamed_25
Caption: **Data S7**  List of predicted targets of differentially regulated miRNAs using miRecords and Targetscan software. (XLSX)  Click here for additional data file
Genes (83): ADTRP, AFF3, ARFGEF2, ARID3B, ARIH2, ATG16L1, ATG9A, B4GALT3, BAIAP2, BDNF, BIN3, BOLA2, BTBD7, BTRC, CASZ1, CDK14, CDK17, CELF1, CHL1, DAZAP2, DCC, DCUN1D3, DHX9, DOC2A, EDC3, EIF3J, FAM91A1, FCHSD1, FNBP1L, GALNT3, HELZ, HEMK1, HLF, HOXD8, IDH1, IGF2, IKZF2, ITM2C, KLHL20, KPNB1, LGR4, LRRC75A, LUZP1, MANBA, NALF2, NEUROD4, NIPAL3, NRXN2, NSMF, NUDT4, PCBP2, PCDHA10, PLEKHS1, PLOD2, PPP2CA, PPP3R1, PPP5C, PPP6R1, PRKAR2A, PRSS8, RAPGEFL1, RBAK, RPA1, SENP5, SLC25A27, SLC6A9, SMAD6, SMG5, SOX11, SOX4, SRSF11, TAB3, TENT5C, TMCC1, TMEM109, TMEM248, TMTC4, TYW3, UBTF, ZFC3H1, ZFP1, ZMYND11, ZNF777

Column: pone.0079886.s007.xlsx-Upregulated_miRNAs-Unnamed_26
Caption: **Data S7**  List of predicted targets of differentially regulated miRNAs using miRecords and Targetscan software. (XLSX)  Click here for additional data file
Genes (84): ACVR2B, ADGRB2, AKIRIN1, AMER1, ANKRD17, ARMC7, ATL2, ATP6V0C, B4GALT5, BAZ2A, BCL2L2, BDNF, BIN3, BTG3, CALM1, CCDC28A, CCDC47, CCNG1, CD28, CHD9, CNIH1, CNOT6L, COL2A1, CREBL2, CUL5, DHX35, DLGAP2, EDEM3, EIF2S2, EPB41L1, FAM120C, FRAS1, FXR1, GALNT7, GLP1R, GSE1, HOXC8, IGF2BP3, INSIG1, JAKMIP1, JOSD1, LARP4, LCORL, LRRC8A, LUC7L2, MLLT6, MOB4, MTMR3, MTSS1, MYEF2, NLGN2, NPEPPS, NPLOC4, NR4A3, NRAS, NWD2, OSBPL11, PCDHA12, PDGFRA, PGM2L1, PHF12, PIANP, PISD, PKNOX2, POGZ, PPARGC1A, PPP1R9A, PYROXD1, REEP5, RGL1, RNF11, SCRT1, SLC1A1, SLC35A5, SORT1, SUFU, SYBU, TBC1D25, TNFRSF21, USP9X, VEGFA, VPS45, WASF2, ZNF217

Column: pone.0079886.s007.xlsx-Upregulated_miRNAs-Unnamed_27
Caption: **Data S7**  List of predicted targets of differentially regulated miRNAs using miRecords and Targetscan software. (XLSX)  Click here for additional data file
Genes (80): AAK1, ABCD3, ADH1C, ADIPOR2, ARPP19, ATP6V1C2, ATXN1, BDNF, BTAF1, BTBD3, CALM2, CASP3, CBFA2T3, CCM2L, CDC37L1, CDK19, CHTF8, CMPK1, CPEB3, CSF1, CSNK1D, CSRNP3, DACH1, DICER1, DORIP1, DPP10, EPHA10, EZR, FAM81A, FBXO33, FHDC1, FKBP8, FRY, FTSJ1, GPR180, GTF3C2, HAPSTR1, HBS1L, HCN3, HLA-DOA, HSPBP1, KCNK3, L3MBTL3, LRP1B, MAGIX, MAN1A1, MECP2, METAP1, MICALL1, MLEC, NSG2, PAFAH1B1, PAK1IP1, PCDHA13, PLAGL2, PLCB1, POMT2, PRKCE, PROCR, PTGFRN, PURB, RAD21, RNF4, SERP1, SESN3, SLC24A3, SLC30A7, SLC35D2, SMARCA2, SMIM3, SNN, STX16, TBX5, TMEM127, TMEM263, UBA5, UBE2D2, ZDHHC18, ZFAND5, ZNF146

Column: pone.0079886.s007.xlsx-Upregulated_miRNAs-Unnamed_28
Caption: **Data S7**  List of predicted targets of differentially regulated miRNAs using miRecords and Targetscan software. (XLSX)  Click here for additional data file
Genes (81): ABI2, ACSL3, ACVR2A, ARRDC4, BCL11A, BDNF, CALM3, CDC34, CDC37L1, CHD4, CLIP1, CLIP3, CREBRF, CRTAP, DCLK1, DDI2, DMXL1, DNAJB12, DNAJC6, DPP3, DUSP16, EGFLAM, EYA1, FGF7, GAB2, GALNT1, GATAD2B, GLIS3, GLRB, GPM6A, GRHL2, HIF1A, HOXC8, HYCC2, IGF2, ING5, INSIG1, KBTBD8, KLHL18, KPNA1, LIN28A, LYPLA1, MACROD2, MAP4K3, MAPK3, MCPH1, MEPCE, MRPS7, OSBPL6, PATL1, PCDH19, PCDHA2, PFAS, PLAU, PNOC, PRKCE, RAP2C, RAPGEFL1, RFWD3, RSKR, RYBP, SACS, SEMA4G, SENP6, SLC1A2, SLC35G1, SLC4A4, SOCS6, SSH2, TAFA2, TBC1D22B, TCHP, TENT5C, TET2, TGM1, TNRC18, URI1, XPO4, ZFHX4, ZMYM2, ZNF831

Column: pone.0079886.s007.xlsx-Upregulated_miRNAs-Unnamed_29
Caption: **Data S7**  List of predicted targets of differentially regulated miRNAs using miRecords and Targetscan software. (XLSX)  Click here for additional data file
Genes (81): ACVR1C, AP1G1, ASS1, ATG14, ATP11C, ATP2A2, BDNF, BTAF1, CAB39, CACNA2D1, CAMSAP2, CBLN4, CCDC190, CDC50A, CELF4, CSRNP3, CUL3, CYSTM1, DAG1, DKK1, DRD2, DUSP8, EFR3A, EIF5A2, EPHX4, ETNK1, GABRA1, GAS7, GATA6, GIGYF2, GNB2, GPD1, HMGCS1, INO80, INSYN2A, IQSEC2, KCNC1, KCNS2, KDM2A, KMT5A, LFNG, LHFPL5, LRIG1, MACIR, MARCKSL1, MBNL2, MCL1, MECP2, MTRR, NETO2, NPLOC4, PCDHA3, PFKFB3, PIK3R3, PPP1R9B, PRMT8, RASGEF1B, RBBP5, RETREG2, RGS4, RNF138, RNF207, RPS6KB1, RSRP1, SCN4A, SERPINB2, SGCD, SLC31A1, SLC8A1, SRF, STK40, TGIF2, THRB, TLK1, TMCC1, TMTC2, TSPOAP1, UBE2W, YWHAH, ZC3H6, ZFP36L1

Column: pone.0079886.s007.xlsx-Upregulated_miRNAs-Unnamed_30
Caption: **Data S7**  List of predicted targets of differentially regulated miRNAs using miRecords and Targetscan software. (XLSX)  Click here for additional data file
Genes (82): ACADL, ACAP2, ACP2, AEBP2, AFF4, AGFG2, APLN, ARL6IP1, ATAD2, ATG16L1, ATP11A, ATXN1, BDNF, C2CD2, CACNA2D1, CBLN4, CRK, CRTC1, DCUN1D4, DDX19A, DLG2, DLG5, DMXL2, DORIP1, DYRK1A, EFNB3, ELMOD1, EML4, ETV6, FBXW11, FOXO1, FUT8, G2E3, GLUD1, GNAI2, GPHN, GPR137, GPR155, GPSM3, HCN1, HOXB8, LHFPL2, LHFPL4, LIN28B, LONRF2, MAP7D1, METTL15, NEBL, NFIB, NSL1, PCDH19, PCDH8, PCDHA4, RAB11A, RALGAPA1, RBMS1, RNF13, RNF220, RRAS2, SAMD12, SHOC2, SLC20A1, SLC25A27, SLITRK4, SOX6, ST3GAL5, TRAPPC14, TSPAN9, UBE2Q1, VPS4A, WDTC1, WEE1, XYLT1, YWHAH, ZFHX3, ZFP36L1, ZMYM2, ZNF250, ZNF784, ZNRF1, ZRANB3, ZXDB

Column: pone.0079886.s007.xlsx-Upregulated_miRNAs-Unnamed_31
Caption: **Data S7**  List of predicted targets of differentially regulated miRNAs using miRecords and Targetscan software. (XLSX)  Click here for additional data file
Genes (79): ADGRL1, AHDC1, APPL2, ARHGAP12, ARMC5, ARPP19, BAG4, BAHD1, BEND3, BLMH, CA10, CAMKV, CAPN5, CASP3, CCP110, CDIPT, CDK6, CHD9, CLDN19, COL1A2, CREBRF, CSMD3, CSTF1, DERL2, DLC1, DMD, EID1, EIF3J, EPHA4, FAM89A, FGF9, FIGN, FUT8, GABRA1, GPR3, GRM1, KATNBL1, KDM2A, KMT5A, MAP1LC3B, MAPK14, MAPT, MASP1, MKRN1, MTA2, NCS1, NETO2, NR4A3, PCDHA5, PFKFB2, PPP2R5A, PRR16, QTMAN, RAF1, RAP2A, RPS6KA3, SATB1, SLC10A3, SLC19A2, SLITRK1, SLITRK6, SMAD3, SNAP25, STMN1, TBL1XR1, TBL2, TGFBR1, TGFBR2, TMEM170B, TNRC6B, UBE2D1, UBP1, VEGFA, VPS39, WDR37, WEE1, ZBTB2, ZC3H7B, ZDHHC22

Column: pone.0079886.s007.xlsx-Upregulated_miRNAs-Unnamed_32
Caption: **Data S7**  List of predicted targets of differentially regulated miRNAs using miRecords and Targetscan software. (XLSX)  Click here for additional data file
Genes (81): AKAP6, ANGEL1, ANKRD13C, ARF4, ARF6, ARFGEF1, ARHGAP21, ARHGAP6, BACH1, BARHL1, BAZ2A, BCL11A, BCL9, BSDC1, CAMK2D, CAMTA1, CAPZA2, CDC34, CELSR2, COIL, CPEB3, CPEB4, CSMD2, CTDSPL2, DES, DNAJA2, DVL3, ELL2, ELN, EXOC5, GAS7, GATA3, GNAI2, GOLM2, HAS3, HIVEP2, IQSEC2, ITGB8, JOSD1, KIF13B, LARP4B, LPAR4, LYPLA1, MLLT6, MYLK2, MYO5A, NEDD9, NF1, NFIB, NIPA1, NTRK2, NUFIP2, PCDHA6, PEAK1, PEX5L, PTPRG, RNF2, RRAGB, RSBN1, RUNX1T1, SBDS, SGIP1, SHOX2, SLBP, SLC4A4, SMG1, SNCB, SNX16, SOBP, SOX12, SSX2IP, SYNE2, TGFBR3, TIPARP, TMOD1, TRAPPC14, UBE2Z, VPS13D, WWC2, ZBTB4, ZMYM4

Column: pone.0079886.s007.xlsx-Upregulated_miRNAs-Unnamed_33
Caption: **Data S7**  List of predicted targets of differentially regulated miRNAs using miRecords and Targetscan software. (XLSX)  Click here for additional data file
Genes (81): AGAP1, AP1G1, APP, ARF4, ARHGAP12, ARHGAP26, B3GALT2, BCL2L11, BCL6B, BCL7A, BNC2, BOC, BOD1, BTG2, C10orf88, CC2D1B, CCNT2, CDK12, CHST1, CLCF1, CNTN2, CRIM1, CSRNP3, DLG2, DOK6, E2F7, ERAP1, FAM78A, FAM81A, FUT8, G6PD, GOPC, GPR85, HAND1, HMGN3, HNRNPA2B1, HOXA5, IGF2BP3, IRF2BPL, IRS2, KATNBL1, LZTS1, MAFB, MED20, MITF, MKRN1, MMP2, MPZ, MTUS2, NFKBIZ, NUS1, OTULIN, PCDHA7, PDS5B, PLPP3, PPP1R21, RAPGEF6, RARG, RASGEF1B, RCAN2, RIMS4, RNF44, SIAH1, SLC20A1, SLC37A3, SLC8A1, SMG6, STK40, SYT7, TAF4, TGIF1, TRIO, WASHC4, XPO4, ZBTB18, ZBTB4, ZC3H13, ZDHHC17, ZEB2, ZFHX4, ZNF12

Column: pone.0079886.s007.xlsx-Upregulated_miRNAs-Unnamed_34
Caption: **Data S7**  List of predicted targets of differentially regulated miRNAs using miRecords and Targetscan software. (XLSX)  Click here for additional data file
Genes (81): ADD3, AGO2, ALKBH5, ANKFY1, AP1G1, ARID1B, ARL3, ATG9B, ATPAF1, BCL2L1, BICD2, BMP6, C11orf24, C11orf58, CCNG2, CDK5R1, CEBPZ, CHMP7, CNOT7, DCX, DUSP16, DYRK1A, EGR3, EP300, ETS2, FOXJ3, FRAS1, FRMPD4, GPR37, HABP4, HNRNPA3, HNRNPC, IP6K2, JPH3, KLHL3, KMT5B, KPNA1, KPNA3, LDB1, LIMA1, MAP3K12, MON2, NAA15, NFAT5, NRIP3, NSD1, OSBPL7, PACSIN1, PBX2, PCDHA8, PIANP, PIK3R3, POPDC2, PPP1R3B, PPP4R4, PRDM4, PSG1, RAPH1, RASGEF1B, RFX7, RSBN1, SAP130, SHTN1, SLF2, SOCS6, SPTB, SS18, SYNPR, TGFBR3, TGIF1, THAP6, TMBIM1, TMEM229B, UBE2D2, UNC45B, WDR82, YES1, ZBTB41, ZDHHC21, ZIC4, ZNF362

Column: pone.0079886.s007.xlsx-Upregulated_miRNAs-Unnamed_35
Caption: **Data S7**  List of predicted targets of differentially regulated miRNAs using miRecords and Targetscan software. (XLSX)  Click here for additional data file
Genes (79): ACTR1A, ARL5B, ARSG, ATRX, BEGAIN, BHLHE40, CAMK2N1, CCDC178, CCNT2, CD47, CDC25A, CDK6, CEP350, CHMP4B, COMMD3, CPEB2, CPEB3, CXCR5, DCLRE1B, DLL1, EBF2, ELK1, ELL, ELOVL5, EPHA8, ETS1, FBXL20, HAPSTR1, HBP1, HCN1, HMGN5, HNRNPU, HS2ST1, IGF2BP2, INHBE, INTU, JADE1, KLK10, KPNA3, LAMP2, LIMD2, LRIG2, MBD5, MGAT4A, NAV1, NDEL1, NIPA1, NLGN2, NLGN3, NTAQ1, NUMBL, ONECUT2, PCDH9, PCDHAC1, PDCD4, PHF21A, PPM1E, RAB6C, RAPGEF5, RAPGEFL1, RGS3, RNF128, SATL1, SDC1, SH2D1B, SLF2, SMARCD2, SNX6, SPRY3, SYNJ1, SYPL2, TGFBR1, TMEM115, TMEM9B, TNPO3, TNRC6B, UBE2J1, ZNF24, ZYG11B

Column: pone.0079886.s007.xlsx-Upregulated_miRNAs-Unnamed_36
Caption: **Data S7**  List of predicted targets of differentially regulated miRNAs using miRecords and Targetscan software. (XLSX)  Click here for additional data file
Genes (82): ADAMTS10, ANAPC13, ARPC5, ATG13, BAGE3, BDNF, BIN3, BNC2, BRINP3, BTBD7, BTG3, CCDC126, CCDC24, CCNJ, CD69, CHODL, CLPX, CMPK1, COIL, CPEB2, CPEB3, CREBRF, CTDSP1, CUL2, DIO2, DNAJC1, FADS1, FLRT3, GMEB2, GSG1L, HBEGF, HNRNPUL2, HOXD1, IGDCC4, IGF2R, JAKMIP1, KCNC1, KIAA0319, KPNA1, KXD1, LIMA1, LIMD2, LIN28A, LOXL3, LRRTM4, MAPK3, MAPK8IP1, MBOAT7, MCCC2, MTFR1L, MTMR12, NAA15, NAMPT, NAV1, NLK, NUFIP2, PBX2, PCDHAC2, PDE6D, PIK3R3, PKNOX1, PPP2R5C, RAB11FIP2, RARA, SETD7, SNPH, SNRPA, ST8SIA3, STK35, SYNDIG1, TCEANC2, TENT5C, TMEM121B, TOP1, TRIM39, TRPV6, UBE2K, USP28, VRTN, YES1, ZC2HC1C, ZIC2

Column: pone.0079886.s007.xlsx-Upregulated_miRNAs-Unnamed_37
Caption: **Data S7**  List of predicted targets of differentially regulated miRNAs using miRecords and Targetscan software. (XLSX)  Click here for additional data file
Genes (81): ABCB9, ANAPC16, ANK2, APH1A, ARID4B, BARHL1, BCL2, BCL2L2, BET1, BRD3, BRWD1, CAB39, CAMK2D, CAPS2, CCNG1, CD24, CDC42BPA, CDIN1, CELF6, CELSR2, CEP57, CNOT6, CPEB4, CRTC2, CSTF3, CYRIA, DCAF5, DMXL1, DPPA4, DTNA, DUS2, E2F6, FAM20B, FUS, GARRE1, GCNT4, HAND1, HMBOX1, HOGA1, HS3ST1, IKZF2, KANSL1L, KLHL18, MAPK14, MAT2A, MEAF6, MECP2, MNT, MORF4L1, MSL2, MYCN, NAA30, NEUROD1, NOTCH1, NSMF, PCDH9, PCDHAC1, PEX5, PHF8, PIGR, PIP4K2B, PPM1D, PRKACB, RAB10, RALGPS1, RNF145, RNF19B, RPS6KA5, SH3PXD2A, SLC25A35, SPTSSA, SREK1IP1, TACC2, TAF5, TCEAL9, TIMP3, TOB1, ZBTB38, ZC3H12B, ZNF609, ZNF831

Column: pone.0079886.s007.xlsx-Upregulated_miRNAs-Unnamed_38
Caption: **Data S7**  List of predicted targets of differentially regulated miRNAs using miRecords and Targetscan software. (XLSX)  Click here for additional data file
Genes (80): AAK1, ACOX1, ACSL4, ADISSP, ADRB2, AP1G1, ARMC1, ASB2, BDNF, BZW1, C1GALT1, CACNA2D1, CACNA2D2, CADM3, CDIN1, CELF1, CELF2, CFL2, CGGBP1, CHIC1, CLNS1A, CPLANE1, CPLX2, CRIM1, CUL3, CUX2, CYTH3, DDHD1, DERL2, EN2, FAHD1, GAB2, INO80, KLF4, KLHL1, KRCC1, LAT, LUC7L2, MCL1, MECOM, MINDY2, MRFAP1, MTSS1, MYO18B, MYRF, NAV3, NCAN, NOVA2, PARP11, PCDHA1, PCDHAC2, PCDHB5, PGAP1, PHLDA3, PKIA, PRKAR1A, PRP4K, PTGIS, RAB11FIP2, RANBP10, REEP1, SCD, SDF2L1, SEMA6D, SLC24A3, SOCS4, SPRY2, SRC, STK39, SURF4, SZRD1, TAB2, TACC1, TSTD2, TXNL4B, USP27X, WEE1, ZFHX3, ZFR, ZIC2

Column: pone.0079886.s007.xlsx-Upregulated_miRNAs-Unnamed_39
Caption: **Data S7**  List of predicted targets of differentially regulated miRNAs using miRecords and Targetscan software. (XLSX)  Click here for additional data file
Genes (80): ABHD13, ARHGAP24, ARID1B, ARID5B, ARMC10, ATG14, ATXN7L3, BHLHE22, BLOC1S5, BZW2, CACNA2D1, CALM1, CAMKV, CBX7, CDC37L1, CHAC2, CHD9, CHST11, CREBZF, CUL4B, DCUN1D1, DGAT1, DOCK11, DSEL, FBXO21, FBXW7, FIGN, GAN, HEMK1, IGDCC4, IRS1, LIMD2, LUZP1, MARCKSL1, MBNL1, MBNL2, MEGF9, MEX3C, MOSPD1, MSL2, NAA30, NOVA1, NR3C1, NSD2, PBX3, PCDHA10, PDK3, PEX5L, PIK3R1, PKP1, PLPPR5, PPP1R12B, PROSER3, PURB, RANBP10, RBL2, REEP1, REEP4, RERE, RHOB, RSPO3, SAR1A, SESN1, SGK1, SIRT1, SLC39A1, SMPD3, STMN1, SYS1, TLCD2, TNPO1, TOR4A, TSC22D3, UBE3C, UBR5, VMA12, WWC3, XYLT2, ZNF138, ZNF704
